Paper: PMC10087050
Source: Rummagene, which extracts columns of genes from supplementary tables. Genes are given as human symbols even where the study used another organism, and not in the table's order.

Column: MP-49-7118.nxml--Layer
Genes (5): C2, C3, C4A, C5, C6
